Paper: PMC3622723
Source: Rummagene, which extracts columns of genes from supplementary tables. Genes are given as human symbols even where the study used another organism, and not in the table's order.

Column: v1.xml-Table_1-Symbol
Genes (57): AGTRAP AURKB BUD23 C5AR2 CARS1 CDK11A CDK11B CKAP5 COPB2 CUL9 EFNA2 EIF3C EIF4A3 GNRH2 HIP1 IK KIF11 KIF18A KIFC2 LEPROT MCL1 MED14 MED15 NDC80 NUF2 PCDH18 PLK1 PRPF8 PSMA1 PSMA3 PSMA4 PSMA6 PSMC3 PSMC4 PSMC5 RAB11A RPL27 RPL38 RRM1 RSF1 RTL9 SF3A1 SLC25A23 SNRPA1 SNW1 TNK2 TPMT TRIM21 TRIM68 TUBGCP6 UBB UBQLNL ULK3 USP36 USP8 WEE1 XPO1
